Paper: PMC9220162
Source: Rummagene, which extracts columns of genes from supplementary tables. Genes are given as human symbols even where the study used another organism, and not in the table's order.

Column: biomedicines-10-01423.nxml--Secretome_Molecules
Caption: As will be described in **Table 1**  Macrophages derived secretory proteins and fibrosis in the lungs: the macrophage secretomeKCtype IV collagenaseMMP-1MMP-2MMP-3MMP-7MMP-8MMP9MMP-12MMP-13PeriostinTIMP1MT1-MMPCCL18IFNβIFNγ,TGF-β1TNFαPDGFVEGFIGF-1amphiregulinCCL2CCL24arginase 1IL-4IL-6IL-8IL-10IL-12IL-1βIL-18
Genes (19): IL10 MMP8 MMP13 AREG MMP9 MMP12 MMP3 IL18 IL4 CCL24 MMP14 VEGFA IL6 MMP7 CALCA CCL18 TIMP1 CCL2 MMP2
